Paper: PMC6492315
Gene lists read by software from the paper's tables and supplementary files (Rummagene). Names were converted to human gene symbols, whatever the organism studied; row order is not kept.

Column: 12967_2019_1890_MOESM2_ESM.xlsx-Supplementary_references-Target_gene
Caption: research articles related to AKI, AMI and cardiovascular diseases (CVD) was performed (Additional file **2**)  Additional file 2: Tables S1, S2. Literature review of 119 research articles related to AKI, AMI and cardiovascular diseases. Supplementary references. Supplementary references of Additional file 1: Table S3
Genes (14): PDGFRB, PXN, ACVR1B, XIAP, APAF1, CASP7, SMAD2, TCF3, FAS, TGFBR2, SERPINE1, MAPK14, SMAD3, LRP5

Column: 12967_2019_Article_1890.nxml--Target
Caption: in post-AMI AKI, our miRNA target analysis by MiRDB and TargetScan 7.1 databases identified 24**3**  Predicted and experimentally validated target genes of miR-24, miR-23a and miR-145 in TGFβ- and apoptosis-related pathwaysGene symbolACVR1BACVR2AAPAF1CASP7CFL2CHUKCOL4A1FASGSK3BLRP5MAP3K1MAP3K5MAPK14MKL2MYL12BNLKPAK2PDGFRAPDGFRBPDPK1PIK3C2APIK3CBPPP1CBPPP1R12APXNSERPINE1/PAI1SMAD2SMAD3TCF3TGFBR2TJP1XIAP
Genes (31): NLK, PAK2, PIK3CB, TJP1, XIAP, CFL2, FAS, COL4A1, MAP3K1, ACVR2A, MAPK14, PXN, MAP3K5, GSK3B, ACVR1B, TCF3, LRP5, PPP1R12A, CASP7, PDPK1, PPP1CB, TGFBR2, SMAD3, CHUK, PIK3C2A, PDGFRA, SMAD2, MRTFB, PDGFRB, APAF1, MYL12B
